Paper: PMC4377308
Source: Rummagene, which extracts columns of genes from supplementary tables. Genes are given as human symbols even where the study used another organism, and not in the table's order.

Column: nihms622931.nxml--Gene
Caption: of literature review and this search of the COSMIC database (http://cancer.sanger.ac.uk/cancergenome/projects/cosmic/) is listed in **table 1**  Somatic mutations of PTP superfamily genes in human cancersPTPRBPTPRCPTPRDPTPRFPTPRGPTPRHPTPRJPTPRKPTPRMPTPROPTPRPPTPRQPTPRSPTPRTPTPRUPTPRZ1PTPN1PTPN11PTPN13PTPN14PTPN22DUSP16DUSP27SSH1SSH2TPIPTPTETNS1TNS3MTM1MTMR8MTMR13INPP4AINPP4B
Genes (33): DUSP16 INPP4A INPP4B MTM1 MTMR8 PTPN1 PTPN11 PTPN13 PTPN14 PTPN22 PTPRB PTPRC PTPRD PTPRF PTPRG PTPRH PTPRJ PTPRK PTPRM PTPRN2 PTPRO PTPRQ PTPRS PTPRT PTPRU PTPRZ1 SBF2 SSH1 SSH2 TNS1 TNS3 TPTE TPTE2
